Paper: PMC7076265
Gene lists read by software from the paper's tables and supplementary files (Rummagene). Names were converted to human gene symbols, whatever the organism studied; row order is not kept.

Column: openhrt-2019-001190.nxml--Unnamed_0
Caption: ranged from 0 to 5.7 percentage units, with NT-proBNP with the highest percentage unit (**table 5**)  Harrell’s C-statistics for evaluation of overall adequacy of risk prediction proceduresGDF-15MMP-2UPAROPNIGFBP-7PON3TNFR1NT-proBNPCHI3L1FABP-4GAL-4Z-score
Genes (9): MMP2, IGFBP7, GDF15, FABP4, CHI3L1, SPP1, PLAUR, PON3, TNFRSF1A

Column: openhrt-2019-001190.nxml--Protein
Genes (8): TNFRSF1A, MMP2, PON3, CHI3L1, SPP1, GDF15, IGFBP7, PLAUR
